Gene lists read by software from the paper's tables and supplementary files (Rummagene). Names were converted to human gene symbols, whatever the organism studied; row order is not kept.

Genes (6): CD226, CD47, CTLA4, HAVCR2, LAG3, TIGIT
Column: jtd-17-03-1400.nxml-Table_1-Gene

Paper: PMC11986785
